Paper: PMC13659572
Source: Rummagene, which extracts columns of genes from supplementary tables. Genes are given as human symbols even where the study used another organism, and not in the table's order.

Column: crc-26-0401_supplementary_table_2_suppst2.xlsx-Supplementary_Table_2-Unnamed_1
Genes (10): APH1B, REN, STING1, CEP55, PPARGC1B, LAG3, CCND3, C2, TTK, LILRB3

Column: crc-26-0401_supplementary_table_2_suppst2.xlsx-Supplementary_Table_2-Unnamed_2
Genes (10): ICAM4, IFITM2, LTBR, IL15RA, CXCL16, TNFRSF13C, CD8A, CD4, TNFRSF13B, CD27

Column: crc-26-0401_supplementary_table_2_suppst2.xlsx-Supplementary_Table_2-Unnamed_3
Genes (56): ASPM, TPX2, TRH, RBP5, CDC25A, TTK, BIRC5, ALX1, STRADA, TJP2, ERBB2, STIL, SNAPC1, RAMP3, TNFAIP3, PRC1, CENPE, CXCL3, SKA1, STAT5A, FLT3, MRPL44, CDCA8, JAKMIP2, LGALS2, FOXM1, CBX7, CCNA2, POLQ, NXT1, CEP55, SIK1, KIF20A, PON3, HHEX, DUSP2, FBXO5, KIF14, CDC45, BTG2, GIMAP7, SUPT7L, CPA1, GZMH, STAR, MSL2, KIF2C, CCNB2, KIF4A, E2F2, MELK, CDCA3, TOMM40, ELOVL7, IRF4, ZNF763

Column: crc-26-0401_supplementary_table_2_suppst2.xlsx-Supplementary_Table_2-Unnamed_4
Genes (69): LAPTM4B, CCN4, NKAIN3, CCNE2, RUSF1, ERBB2, TRIB2, GLG1, MYO10, DPYSL4, SERPINB12, CALHM1, NXPH4, LMAN2L, TK1, SEZ6L2, LSG1, MARK2, SLC39A7, CHML, INCENP, PPP1R14B, FGD3, NKAIN4, KCNG4, LRRC4B, KRT80, CENPI, BUB1, PLOD1, SHISAL1, TRPC4, KCNH1, ATAD2, FASTKD4, SPC24, DDX60, RNF40, CORIN, ZKSCAN4, ACTR5, MPDU1, LYPD1, ENTREP3, HTT, DNAI7, COQ3, SKP2, DIXDC1, B3GNT4, JUND, NCAPG, FKRP, SEMA4F, CHST1, LIX1, SLC35D3, SACK1D, FLT3, EXOC7, TPX2, ZFPL1, RPUSD3, MAPK7, JPH3, PLIN5, ENKUR, SLC7A2, FOXF2

Column: crc-26-0401_supplementary_table_2_suppst2.xlsx-Supplementary_Table_2-Unnamed_5
Genes (55): CHPF2, TK1, SND1, EZH2, ZNF668, PANK4, KATNB1, ADAMTSL2, TRAF2, CORO7, AMDHD2, PDRG1, CTSA, PSMD8, ERCC6L, AP3D1, CSTF2, TIMELESS, CCNE1, HNRNPM, FOXK2, SLC4A2, ILKAP, PLOD1, LMNB2, PSMC3IP, KIF4A, RNF123, KIF20A, CLCN7, CDK11A, TMEM63B, PTBP1, HNRNPA2B1, GTPBP2, LSM14B, NUP62, DPP9, MYO19, TRAPPC9, PPFIA3, PKMYT1, SMARCA4, ABCC10, ZNF598, LPAR2, HAGHL, CIAO3, RTEL1, DHX37, GPC1, SLC27A4, CCNB2, DHX30, STK32C

Column: crc-26-0401_supplementary_table_2_suppst2.xlsx-Supplementary_Table_2-Unnamed_6
Genes (55): GRAMD1C, NR4A3, CYP20A1, KCNJ13, KCNK2, PRKAG2, KRT23, GAS2, HERPUD2, PDP1, CRYAB, SLITRK1, ANPEP, ZNF596, TRIB2, DCUN1D4, FZD8, CHRNA2, LRAT, PLK2, CHIC1, DUSP6, KBTBD2, LPCAT2, PRPF18, COG3, PTGS2, PPP1R3B, MYOZ2, C19orf12, ZNF211, RANBP6, FBXO33, AHR, PSTPIP2, SLC16A4, HNRNPH2, BDH2, ABCG2, TGM5, SLITRK5, EXOC8, ANAPC16, PLPP1, ZNF790, ANKMY2, OXGR1, FMO5, CGRRF1, LARP7, DCUN1D3, TRIB1, ID4, STIM2, LMBRD1

Column: crc-26-0401_supplementary_table_2_suppst2.xlsx-Supplementary_Table_2-Unnamed_7
Genes (55): CHPT1, TPRG1, SLC16A6, SCUBE2, ANXA9, P2RY13, GAMT, CASQ1, RSBN1L, SLC7A14, SLC7A8, RGS13, RNF14, THSD4, KDM4B, CFAP70, FLT3, CYB5D2, ARSG, CRBN, CYP4V2, ARB2A, GSTM2, CMBL, SRPK2, INPP4B, ESR1, NME5, HPN, GSTK1, ADCY1, BCL2, STARD10, MRTFB, KCNH2, LRIG1, RALGPS2, NT5DC1, GIPR, POLN, CLK1, CELSR1, P4HTM, MREG, ASH2L, NAPEPLD, RUNDC1, RAD50, TENT2, NMNAT3, CPA1, LMBRD1, CA12, ABHD14A, STC2

Column: crc-26-0401_supplementary_table_2_suppst2.xlsx-Supplementary_Table_2-Unnamed_8
Genes (55): SMTN, GABPB1, FAM13A, VPS37B, CENPI, TRIB3, CDC25A, RPS6KA4, AQP9, FAT1, MMP15, ADM, SRD5A1, PROM1, TMEM63A, A2ML1, PTGS2, FGFR4, RGR, PLA2G15, CNNM1, KRT8, KRT81, LSR, AIF1L, HNRNPAB, NOTCH1, OGFOD1, CDR2L, SLC39A12, FZD9, INF2, ADAM17, SLC4A11, S100P, RHCG, MATN4, DBN1, FAM171A1, FSCN1, ROPN1B, TSPAN17, FGF6, PHF19, TTC7A, RGMA, PTGES2, ADGRG6, BCAP31, ABCF1, ZNF532, SPHK1, FRMD3, ANGPTL4, ADAM19

Column: crc-26-0401_supplementary_table_3_suppst3.xlsx-Supplementary_Table_3-Unnamed_1
Genes (774): HMGA1, ADM, COL27A1, MLPH, CLDN1, FBN1, GJB2, HLA-DOB, HBB, CHRNA5, BMP7, SOCS2, TPSAB1, KCNB1, MAP2K4, ISG15, LAMC2, SMAD5, PCK1, MELK, CDK1, WT1, BMPR1B, IL20RB, WNT11, TYMS, COL9A3, CCL3L1, CCNB1, RELN, ZNF205, RBL1, KAT2B, IFT140, S1PR1, AKT3, E2F5, THBS1, DDX39A, IRX1, IL6R, CHAD, SCARA5, GPC4, CNTFR, NOTCH3, HLA-DQA1, CACNA2D3, CEP55, PBX3, FNBP1, SCUBE2, OAS3, PRKACA, MME, HLA-DPB1, ID2, TBC1D9, ERBB4, JAG2, CD8A, INHBB, PLCB1, ARID1A, CACNA1D, NGFR, SPDEF, ENPP2, DLL3, SIGIRR, ACVR1B, AXIN2, SF3A1, PTGDS, CCR5, ELF3, TGFBR2, GAS1, GDF5, CDH5, CDKN2A, ID1, LRP2, WNT10A, PRKX, FST, NR4A3, CAMK2B, SLC44A4, CD36, EIF3B, CXCL13, AGTR1, ASPM, KRT6B, FOXM1, NAT1, SNAI1, TBX1, SOX10, PIK3R5, PSMB10, APH1B, RBL2, MEOX2, ETV7, ST6GALNAC2, VEGFD, BMP2, ZFYVE9, MMP9, ROCK1, COL2A1, PTTG1, SIX1, DCN, TWIST1, CHIT1, NCAM1, COLEC12, FGFR2, ESPL1, SOX17, ACVR1C, ASPN, AGR2, PROM1, THY1, CCL2, IL7R, BBC3, MYBL2, CEACAM5, MCM3, GZMH, HOXB13, PLCE1, FSTL1, MAP3K12, GATA4, CDKN2B, ESR1, CD24, HEMK1, COL4A6, HDC, MMP11, CD34, GPX3, HDAC1, CKMT1A, OLFML2B, FLRT3, EDNRB, CXXC5, HOXB3, FGFR3, WDR77, TOP2A, TIMP4, ORC6, AURKB, CDK4, LIF, EGF, CHEK2, PLCB4, PALB2, FHL1, RASGRP1, TBP, CDKN1C, RRM2, PLA2G3, CCL5, PIK3R1, SMC1B, FLNC, JCAD, RPS6KA5, PPP2R2C, SMAD1, FSTL3, KDR, BRCA2, FREM2, MYC, LPL, FZD9, LTB, ANGPT1, SPP1, EYA1, GUSB, ROBO4, CDKN2C, GADD45A, CD276, ITGB1, GABRP, SMAD4, MRPL19, F3, DEPDC1, FGF13, LIFR, CACNA1H, HAS1, FOXA1, TRIP13, SERBP1, MMP14, SKP2, CD68, TLX1, PAX8, IGF1, MSR1, CDC20, CCND1, FGF9, SELE, DKK1, TFF3, RB1, SERPINH1, DTX1, ECM2, KIF23, PLAAT4, CCL4, MAPK1, UBB, ZIC2, SPRY4, TEK, CCNE1, ADD1, MTOR, FUT3, TIE1, ITGB3, PTGER3, NOTCH2, IRF6, SOX9, SHC2, PGR, BAX, RBX1, SPRY2, KLRK1, MCM2, PARP2, HLA-E, SLC39A6, BLVRA, JAK1, MAPK8IP2, TMPRSS2, GREM1, TNN, HLA-DRB1, IL24, BCL6B, MUC1, TWIST2, BCL2, FOXP3, SPC25, PDCD1LG2, EIF2AK3, CXCL12, SUV39H2, CFD, SLPI, TNF, NPR1, ISM1, LAMA3, FOXC1, SKA3, HLA-DRA, GZMM, PRLR, CREBBP, TNFSF10, NEIL3, PARP4, INHBA, BAMBI, XRCC3, MKI67, FGF10, PDGFRB, H2BC9, ATAD2, CALML5, AGT, UBE2T, FGL2, IL13RA1, PSMB9, NUF2, CCNA1, SLC2A1, IDO1, ERCC1, CDCA5, CLDN4, FZD7, SFRP4, NKG7, SERPINB5, CACNG6, S100A14, EIF4E2, ZEB2, MT1G, SPN, CDC25C, PIK3CG, COL7A1, BAD, TMEM45B, HDAC11, EXO1, GRB7, CRYAB, MUS81, POPDC3, TFRC, E2F1, HIF1A, ARNT2, COL6A3, GRIN2A, IL6, HOXA9, EGLN3, PSMB7, EYA2, HOXA5, CXCL10, IGF1R, SFN, MAF, BCAS1, CACNA2D1, LTBP1, BCL2L1, PLA2G4F, EGFR, PRKCB, ZFPM2, NRCAM, ANLN, ITGA6, DLL1, WNT4, IKZF3, WIF1, LAMB3, PHGDH, MED1, PRKDC, IL20RA, IL10RA, RPS6KB1, DLL4, ADCY9, PPARG, DKK2, MDM2, DNAJC12, CDKN3, SIDT1, BDNF, FOSL1, KRT17, RORB, PMS2, RPLP0, PUM1, HLA-B, H3C10, OGN, MIS18A, FGFR4, GRB2, DDR2, FAM124B, WNT7B, PKMYT1, CTSW, HGF, NFATC1, HDAC2, MMP3, UBE2C, DDB2, DHRS2, PPARGC1A, CXCL5, CLEC5A, RAD54L, KRT14, KIAA0040, SRPX, IL12RB2, IL2RB, CDKN2D, COMP, RNASE2, ALDH1A1, KIF11, APOD, NDP, PRKAA2, CXADR, IL1B, ITGB6, CDCA7L, CA12, IL4R, PIM1, TTK, LFNG, KRT5, VIT, DPT, GPR160, EFNA5, CACNG1, MAD2L1, KIT, CD44, SFRP2, CD8B, SHC4, CEACAM6, DSC2, CKS1B, HK2, NRXN3, FLI1, GNLY, GGH, SOCS1, EYA4, DUSP6, PALMD, FGF2, EFNA3, PECAM1, PAX5, SMAD3, MAPK10, FGF7, PREP, LEMD1, NCAPH2, PDK4, FLT3, CD163, CDC14A, TCF7L1, BIRC5, BNC2, NRDE2, BMPR2, CCL7, LEPR, PCNA, KIF14, HAPLN1, SYTL4, HNF1A, IL3RA, SP1, AXIN1, DUSP4, PIK3R3, PTCH1, CD27, MLH1, GZMA, S100A7, FGF12, TFDP1, ABCF1, GLI3, HLA-C, LAD1, JUN, TNKS, GTF2H2, B3GNT3, CDC7, ABCA8, CDH1, FAP, CDC14B, RAD52, CDH2, TAPBP, CXCR6, ACVRL1, GHR, CCR2, HDAC6, DIPK2B, NETO2, MET, EDN1, CYP4F3, POLD1, TTYH1, CENPF, NUMBL, BORCS7, TAP2, CD84, THBS2, POLQ, MARCO, PLA2G2A, SMO, NFKBIZ, VCAN, GZMB, ADAM12, PGK1, MMRN2, GRIN1, CDK6, CKB, NASP, CCNE2, ENO1, SHE, ID4, LRRC32, NEIL2, CYBB, TGFB1, PFDN2, MAPT, XRCC2, TAP1, TGFB3, BCL2A1, HSPA2, RNF103, TSPAN7, CDCA8, CDC25A, MMP7, TFF1, NUPR1, HLA-DPA1, RORA, ITPR1, PIP, BMP8A, VIM, NSD3, MFNG, APOE, VEGFA, BNIP3, MAPK3, KRT7, ICAM1, EREG, NTRK2, SDHA, ACTR3B, OAZ1, ROCK2, CLDN7, STC1, POLR2A, EPAS1, EGLN2, SOCS3, FOS, RUNX3, PLAT, HLA-DMA, DLGAP5, NDC80, CCND2, ITGAV, RAD51C, KIFC1, FXYD3, PDGFB, SNAI2, JAG1, NUDT1, PRKACB, BAIAP2L1, PSAT1, EP300, HELLS, PDE9A, NEO1, AURKA, WNT5A, CDC6, LEP, HOXA7, MAML2, PLA2G4A, WNT5B, BMP4, PIK3CA, LEFTY2, ETV4, SHMT2, ZBTB16, FOXC2, NSD1, HLA-DMB, CXCL9, BLM, ACTB, BMPR1A, FZD8, PPP2CB, IBSP, RAD51, ATM, IL1RN, GDF15, GNG4, H2BC26, EMCN, PLD1, TGFB2, TUBA4A, AREG, NOTCH1, RAC2, SACK1D, TYK2, RASGRF2, BAG1, HLA-DQB1, LAG3, PPP2R1A, PIK3CD, FGF18, RAC3, MLLT3, G6PD, PSMC4, WNT6, GASK1B, MYCT1, IL22RA2, CCNA2, H1-2, MS4A2, BRCA1, TBC1D10B, JAK3, DTX3, GATA3, IL11RA, EIF4EBP1, BMP6, LEF1, FGF1, RFC4, SOX2, PTGS2, PRF1, WRN, MYCN, STAT1, HES1, JAK2, BMP5, CSF3R, ATP10B, ELK3, TLR4, CD1E, NEIL1, CDKN1B, CLDN3, TYMP, ALDOA, ZEB1, IL2RA, TIGIT, HLA-A, FZD10, SMURF2, TNFAIP6, FANCF, SFRP1, HDAC5, NR4A1, PDCD1, CDH3, BBOX1, RASGRF1, GRIA3, CXCL8, CD19, CCR1, TSPAN1, GSK3B, OCLN, WNT2, CHI3L1, CLEC14A, SKP1, TNKS2, TCF4, TP53, RASAL1, GADD45B, BTG2, WEE1, BCL11A, MRE11, TMPRSS4, NPEPPS, PARP1, GADD45G, CETN2, HDAC10, CD274, ANXA9, ELOVL2, CDKN1A, PDGFRA, PRKCA, PIK3R2, RPS6KB2, ERBB2, THBS4, TLE3, CCL8, ATOSA, DTX4, COL11A1, TCEAL1, KIF2C, PLA1A, JAM2, PRC1, NOD2, CCL21, PYCARD, NRXN1, IL1R2, CBLC, CMKLR1, STK11IP, SPRY1, HEG1, AR, CAV1, BAIAP3, MIA, PTEN, CDC25B, CACNG4, CPA3

Column: crc-26-0401_supplementary_table_3_suppst3.xlsx-Supplementary_Table_3-Unnamed_2
Genes (1138): NCF4, MYCT1, IRF4, PRKACB, CD163, CD209, CXCL11, MRPL19, IL23R, S100A9, CD79B, HIF1A, IFI16, OLR1, NGFR, NFATC4, ADM, EDN1, CCL22, ATF1, CCL23, E2F3, IRF5, SYK, CD40LG, CD59, CLU, CARD11, TLR3, LILRA1, MAP3K7, BIRC3, DEPTOR, EXO1, IL1R1, CR1, TP53, ZC3H12A, CD3G, PIK3R1, ECSIT, RIPK2, SLC1A5, CD4, PTGER4, IL22RA2, TSLP, TCF7, IRF2, DLL4, CYBB, C1R, IL12B, ICAM2, FCER1A, MGMT, RORC, GNLY, NECTIN2, NLRC5, REL, CTSG, SMAD3, FGF9, MAPK1, PDCD1, CXCL1, IL13, GOT2, CD247, TGFB1, HMGB1, FYN, CCL4, IL17RA, ADA, IKBKG, CCNE1, S100B, SLC7A5, CLEC5A, MAPK11, MASP1, OTOA, PRKAA2, PLA1A, SLAMF6, ABCF1, S100A7, LTBP1, ARG1, STING1, HELLS, FLNB, IL11, HLA-G, CX3CL1, ATG12, FOSL1, ADAM12, CXCL9, PRM1, PUM1, PVRIG, NFATC2, RB1, WNT2B, RAD51, MAF, ITGAV, EGR2, GLUD1, GLI1, IRF9, B2M, CCL2, PIK3R5, CD69, MMP9, TAPBPL, GBP1, CLEC14A, CD47, TLR6, CEACAM1, BCL10, MFGE8, SERPINH1, NFIL3, CD244, PLOD2, KLRK1, GZMB, HLA-A, CD22, PSMB10, CMA1, CTNNB1, STAT5B, CD58, COL4A5, VTCN1, TMEFF2, UBE2C, IL10, FBP1, GHR, NEFL, PRG2, LCN2, PIAS4, IL6ST, RORA, CMKLR1, ENO1, ATG10, CASP9, DPP4, FCGR1A, SMAP1, MAGEC2, CHUK, KIR3DL1, CYFIP2, CTCFL, TOLLIP, PARP12, CXCL12, TWIST1, FUT7, KAT2B, CD200, PRF1, CFI, IFNAR2, CCL17, TNFRSF25, IRAK4, TRAF6, POLR1G, PDGFC, SPN, IL1RAPL2, UBE2T, IL17A, XCR1, TNFRSF10C, SPANXB1, BATF3, CCNB1, PLAU, BTLA, PARP9, IL7, SNCA, CD46, TPI1, MAGEA1, IRF3, SELPLG, PDCD1LG2, CD40, WNT5B, SPRY4, LILRA4, NBN, ITGA2B, CARD9, IFNA8, TBXAS1, CCL14, DAB2, SIGLEC8, PECAM1, NOTCH2, OAS3, MUC1, HCK, LY96, PDGFRB, IL12RB1, S100A8, VEGFA, AXL, IL4R, VHL, WNT2, ERO1A, TBC1D10B, GMIP, HLA-DPB1, BMP2, PTGDR2, PDZK1IP1, SAA1, RPL23, LILRB4, SERPINB5, NOS2, GAGE1, MAP3K1, PGPEP1, KLRB1, CD37, IL18R1, EPCAM, VCAN, MMP1, PFKFB3, LTBR, CST2, FZD9, TARP, PASD1, MAGEB2, ILF3, VEGFB, SPP1, RAD50, MAP3K12, MFNG, ARID1A, PSMB8, TNFRSF4, ITGAX, CCNA1, PRLR, GZMH, CD80, C2, GUSB, FGFR1, NOD1, TNFSF10, POU2F2, HEY1, DTX3L, UBA7, SPO11, OAZ1, IFI35, CCL8, HK2, IFT70A, C1QB, CD1C, SSX4, GBP2, IFIT2, TPSAB1, FAP, MAP2K2, EBI3, BLK, HLA-DOB, POLR2A, BBC3, WNT3A, GPC4, LTK, BRCA1, CXCL16, C9, HLA-C, GNG4, MARCO, JAG2, POU2AF1, PRKX, TBK1, TNFRSF1B, TGFBR2, CCL28, LTA, ULBP2, ATF3, OAS2, MLH1, PRAME, IL1A, CSF1R, IL13RA1, CD276, HLA-E, CD81, ARNT2, FPR3, ZAP70, NEIL1, FOXJ1, IL17RB, IRGM, BLM, PPARG, FADD, IL1R2, SERPING1, ITGA1, PDGFA, CX3CR1, BST2, TLR5, PRKCE, IFIT1, ALDOA, NCAM1, TPTE, EIF5AL1, COL11A1, IL17F, ATG5, FCGRT, CD38, LDHB, PPBP, NOD2, HLA-DQA2, IL23A, C4B, CTSS, NFKBIA, CCL15, LGALS3, INHBA, IL7R, DEFB1, IL2RG, RICTOR, CCL7, PSMB9, CCRL2, CREBBP, CD86, REN, TNKS, CDKN2A, PBK, C3AR1, SFRP1, LAMP3, SELL, MCAM, SOX2, PMCH, TXK, C3, SOCS1, RRM2, CD8B, MR1, ITGAL, LBP, TNFAIP3, JAK1, TLK2, CD1D, P4HA1, FCRL2, CCL3L1, CD164, SH2D1A, ALDOC, TGFBR1, PMS2, CD207, GPI, HDAC4, COMP, NID2, SREBF1, FCER1G, CCR3, ROR2, CRP, C1QA, EOMES, TYMS, NF1, EZH2, DKK1, OSM, DUSP2, LAMP2, SLAMF1, CD99, CCR7, HDC, NKG7, P4HA2, CCL26, IL15, HSD11B1, ABL1, FCGR2B, ANGPT2, CD160, GBP4, STAT6, FOXP3, GIMAP4, SERPINB2, SFXN1, ICAM3, RUNX3, CXCL5, CXCL3, TLR8, ICOSLG, SIGIRR, KIT, CTSH, CD36, HLA-DMB, MSH6, KLRC1, KDR, NRAS, APOE, IFNA2, PLA2G6, LAMA1, LILRA3, IL11RA, HDAC11, CEBPB, C4BPA, CD33, CCNO, TBX21, MASP2, WNT4, TNFSF13B, FLT1, SELP, MIF, HDAC5, BAX, FEZ1, CREB5, PC, CD3E, ST6GAL1, SIRPB2, LCP1, LIF, STAT3, SAMSN1, CDH11, FLT3LG, EIF2AK2, SNAI1, WNT11, FASLG, ITGB8, COXFA4L2, TAL1, RASAL1, PARP4, SIGLEC5, BRD3, COL17A1, IL2RA, P2RY13, MAPK10, CD3D, CASP10, IL3, CDK1, OAS1, XCL2, ZNF205, SIRPA, MSR1, AREG, TMUB2, IFIH1, ANGPTL4, MLANA, TFE3, DDB2, JAG1, ITPK1, MICA, GATA3, DMBT1, STAT1, IL36R, TPM1, LGALS9, MAGEA3, KIR2DL3, FGF13, HLA-DRB5, CCL20, BST1, TNFRSF9, CCL5, HMGA1, ITGB3, TFRC, RAD51C, TANK, FCAR, CCR4, IKBKE, IL13RA2, TWF1, PIK3CA, IL21, ROCK1, CXCR6, C6, C8A, FANCA, MKI67, MAGEC1, MS4A6A, A2M, G6PD, LDHA, THY1, CKLF, CD48, CD6, ANXA1, CXCL10, THBD, CD24, IHH, IL9, TCF3, TDO2, IL24, CENPF, RBL2, TGFB3, IL34, DNMT1, VCAM1, C1QBP, CLEC4C, NFKB1, SGK1, LAIR2, FZD8, LILRB3, SPINK5, CDKN1C, TLR2, CD2, CXCL13, NT5E, PIK3CG, IKBKB, PSMB7, RSAD2, TIGIT, FPR1, DIPK2B, ERBB2, MICB, CCND1, JAML, DUSP6, EGR1, IL18RAP, IL25, CXCL8, CEP55, NFKB2, BLNK, C7, CEACAM6, BCL6, IL10RA, IFNGR1, MRE11, HLA-F, ADORA2A, IL1RN, KLRG1, IL12A, AXIN1, TLR4, OLFML2B, BCL6B, LOXL2, PSMD7, TNFSF8, ARG2, HAVCR2, CD9, SIGLEC1, ID4, SMAD5, RELB, EGFR, PDGFB, LILRB2, STAT2, BAMBI, CT45A1, CLECL1, CLEC7A, MRC1, IL2, FPR2, TNFRSF1A, IL12RB2, ELOB, GZMK, MAPK14, CXCL14, GZMA, LILRB1, TNFSF11, KIR3DL3, FOS, AQP9, CDC25C, MTOR, SHC2, TNFSF9, CEACAM8, CD79A, SOX10, SMPD3, ICAM5, ICOS, MAP3K5, CDH5, MAP3K8, HDAC3, MEF2C, MYC, CES3, ETS1, PNOC, CD96, CSF2RB, PKM, CRABP2, ITGAE, THBS1, CD34, BCL2L1, NRDE2, ZEB2, TRAT1, ENG, PDK1, RIGI, PCK2, NOTCH1, PIK3R2, POLD1, CD300A, MX1, HLA-DPA1, UBC, MYD88, TNFRSF10B, BIRC5, GLUL, COL5A1, RIPK3, CCR6, BAGE, AKT3, HAMP, JAK2, TNFRSF17, SMAD2, COL3A1, SLC11A1, CCL25, CXCR2, CDKN1A, RASGRF1, VEGFC, HRAS, CASP3, PYCARD, CCR5, JAK3, CCL1, TNF, FCER2, IGF2R, PF4, COL6A3, CSF2, CXCR3, LCK, ENTPD1, IFITM2, ITGB2, MAP2K4, CD27, CBLC, C5AR1, IRAK1, IL1B, FUT4, TBP, NECTIN1, FN1, CFP, ATG16L1, ITGAM, GLS, ATF2, FLT3, TMEM140, CDC20, APH1B, FAS, APP, BNIP3L, KIR3DL2, ISG20, RPS6, MERTK, CD44, CD5, IRF7, IFI27, IL17B, NFATC1, ANLN, CR2, AIRE, IDO1, IL18, CD274, TRAF1, CD14, MAP4K2, CCL18, TAP1, TNFRSF11A, JAM3, CD19, PSEN2, CLEC4E, BRD4, CXCR4, UBB, PIK3CD, FCN1, NFATC3, IER3, CCL21, RRAD, LRRN3, CASP1, PFKM, HLA-DQA1, PSMC4, H2AX, USP9Y, IL33, IL15RA, ICAM4, IFNL2, CTLA4, NCR1, CDH2, ELANE, TAB1, EIF2B4, PLA2G2A, RELA, DUSP4, CEACAM3, FGF18, TNFSF15, ROBO4, WNT7B, HLA-DQB1, PTGS2, BCL2, HLA-B, MEFV, TLR10, IL22, IFNA7, CFD, IFI6, TRIM21, CXCL2, MME, TNFRSF12A, PSMB5, OASL, ITGA5, MNX1, IFNB1, PTPRC, PTEN, TNFRSF13B, RPL7A, SYT17, TNFAIP6, SFRP4, TNFSF14, TNFSF13, FCGR2A, SELE, CCR1, ITGA2, IFNAR1, CTAG1B, IFNA1, LTF, LY86, C8G, TTK, LY9, CASP8, IL5, CDKN2B, IL27, CCL16, LRRC32, STK11IP, CCL24, CDH1, VSIR, IFNL1, SPIB, CCR2, ITCH, ROPN1, CD28, TNFRSF18, TNFRSF10D, CCND2, CTSL, RELN, IL4, ITGA6, TREM2, LILRA5, TNFSF18, MAPKAPK2, TNFRSF13C, TRAF3, AKT1, IL16, CD53, ATM, CDK6, IL6R, KLRD1, MPPED1, BBS1, CCL3, CD55, SH2D1B, HLA-DRB3, BATF, EPM2AIP1, NUP107, CD68, BID, MS4A2, HLA-DOA, ESR1, IL26, SERPINA1, C5, ALCAM, MSH2, NRP1, TAF3, MS4A1, CD74, PRKCA, DTX4, TGFB2, ANP32B, KLRC2, HLA-DRB4, SLC2A1, ABCB1, SAMD9, IRF1, ATG7, TRAF2, KLRF1, RNLS, PIN1, IL2RB, GAS1, ICAM1, GZMM, CNTFR, IGF1R, PROM1, BRCA2, ADGRE1, CD63, CD83, NFKBIE, C1S, RUNX1, PVR, ANGPT1, LAMC2, IFIT3, PSEN1, CTAGE1, PALMD, SYCP1, REPS1, ACVR1C, FAM124B, CCR9, MAPK8, CLEC6A, TCL1A, CFB, EGF, APLNR, IL5RA, HERC6, GPR160, IFITM1, PTCD2, GOT1, MAVS, SPA17, CPA3, CLEC4A, EP300, SRP54, IL3RA, IFNG, ITK, STC1, LAMP1, MXI1, TLR1, ITGB1, NLRP3, LTB, RAG1, BMI1, CXCR1, CSF3R, IL6, CCL11, CAMP, TNFRSF14, GIMAP6, MAML2, TNFRSF8, RPS6KB1, APC, BAD, C8B, TNFSF12, FCGR3A, CTSW, CD1E, WNT5A, CGAS, FUT5, IRAK2, EWSR1, HLA-DMA, CSF1, CD180, STAT4, HNF1A, TYK2, LRP1, MS4A4A, CCL19, CHIT1, DNAJC14, HLA-DRA, SOX11, IL33R, BNIP3, TWIST2, CCL27, PRKCD, CSF3, YTHDF2, S100A12, CCND3, RIPK1, SDHA, ERCC3, ELK1, HES1, MAPK3, DLL1, LYZ, TXNIP, IL22RA1, CREB1, COL11A2, TIE1, IGLL1, IL1RAP, SSX1, LAMB3, ITGB4, IRF8, MMRN2, HLA-DRB1, IFNA17, MST1R, TIRAP, TLR9, SBNO2, LYN, ITGA4, MET, GPSM3, SPACA3, PRR5, DOCK9, INPP5D, DUSP1, CD84, TFEB, ZEB1, KRAS, IFNGR2, AMBP, CD1B, F13A1, CCL13, PTPN11, AICDA, APOL6, TNFRSF11B, PNMA1, F2RL1, MMP7, SF3A1, FSTL3, DUSP5, TREM1, DEFB134, TYMP, MAGEA12, KIF2C, EIF4EBP1, TAP2, CXCL6, NFAM1, WDR76, CDK2, API5, PPARGC1B, HK1, PLAUR, SH2B2, CD1A, MELK, F12, WNT10A, CYLD, COLEC12, TAPBP, IL21R, LAIR1, BTK, TLR7, DDX43, CXCR5, IL19, IL32, RPTOR, LAG3, CD7, MBL2, SLAMF7, PAX5, SEMG1, TICAM2, GTF3C1, SLC16A1, PLA2G1B, BCAT1, TICAM1, BRIP1, MAP2K1, CD8A, TNFSF4, CD70, MAGEA4, ISG15
